Gene lists read by software from the paper's tables and supplementary files (Rummagene). Names were converted to human gene symbols, whatever the organism studied; row order is not kept.

Genes (5): BRAF, EBF2, FHIP2B, OAS3, VWA2
Column: fimmu-15-1478201.nxml-Table_3-Hugo_Symbol

Paper: PMC11634944
